Paper: PMC9062482 (part 3 of 5)
Source: Rummagene, which extracts columns of genes from supplementary tables. Genes are given as human symbols even where the study used another organism, and not in the table's order.

Column: mmc5.xlsx-KO1_RI-geneSymbol
Caption: Supplemental Table S5
Genes (2443): AAAS, AACS, AAMP, AASS, ABCA2, ABCA7, ABCB6, ABCB8, ABCC10, ABCC5, ABCC8, ABCD4, ABCF3, ABCG1, ABCG4, ABHD1, ABHD11, ABHD14A-ACY1, ABHD16A, ABHD17A, ABL2, ABTB1, ACAA1, ACAD11, ACAD8, ACAD9, ACADVL, ACBD4, ACCS, ACD, ACHE, ACP2, ACP6, ACTB, ACTG1, ACTL6B, ACTR10, ACTR1B, ACTR3, ACVR2B, ACY1, ADA, ADA2, ADAM17, ADAM8, ADAMTS1, ADAMTS10, ADAR, ADARB1, ADCK5, ADCY3, ADCY6, ADD1, ADGRB2, ADGRE5, ADHFE1, ADM, AEBP1, AFTPH, AGER, AHCY, AKAP1, AKAP8L, AKNA, AKR1B1, AKR1C1, AKR1C2, AKT1, AKT2, ALAD, ALDH16A1, ALDH3A1, ALDH3A2, ALDH4A1, ALG10, ALG9, ALKBH2, ALKBH6, ALPK1, ALS2CL, AMBRA1, AMD1, AMDHD2, AMHR2, AMT, AMZ2, ANAPC4, ANAPC5, ANK3, ANKHD1-EIF4EBP3, ANKLE1, ANKRD11, ANKRD13B, ANKRD13D, ANKRD28, ANKRD36B, ANKRD52, ANKRD54, ANKS3, ANKZF1, ANO7, ANO9, ANXA4, ANXA5, ANXA6, AP1G1, AP1G2, AP3B2, AP3D1, AP5Z1, APAF1, APBA3, APBB1, APBB3, APC2, APEH, APEX1, AQP3, AQR, ARAP1, ARAP3, ARF1, ARF5, ARFGAP1, ARFRP1, ARGLU1, ARHGAP21, ARHGAP23, ARHGAP26, ARHGAP27, ARHGAP32, ARHGAP33, ARHGAP35, ARHGAP4, ARHGAP45, ARHGAP9, ARHGDIA, ARHGEF1, ARHGEF16, ARHGEF18, ARHGEF4, ARHGEF40, ARID1A, ARID5A, ARL16, ARL2, ARL6IP4, ARL8A, ARMC10, ARMC5, ARMH1, ARPC3, ARRDC1, ARSA, ARSJ, ASAH1, ASB13, ASCC2, ASIC3, ASPG, ASPSCR1, ASTE1, ASTN2, ASXL1, ATAD3B, ATAT1, ATF3, ATF4, ATG13, ATG16L1, ATG16L2, ATG4B, ATG4D, ATG9A, ATOSB, ATP13A1, ATP13A2, ATP1A3, ATP5F1D, ATP5MC1, ATP6AP2, ATP6V0B, ATP6V1B2, ATP7B, ATRIP, ATRX, ATXN2L, ATXN7L2, AUP1, AVIL, AXIN1, AZIN2, B2M, B3GALNT1, B4GALNT1, B4GALNT3, B4GALNT4, B4GALT3, B9D1, BAIAP3, BAP1, BAX, BAZ2A, BBS1, BBS2, BCAM, BCKDHA, BCKDK, BCL2L11, BCL3, BCLAF1, BCO2, BCS1L, BDH2, BECN1, BEST1, BHLHE40, BICD2, BICDL2, BIRC2, BLTP2, BLVRB, BMAL1, BMI1, BOC, BOLA3, BRAF, BRAT1, BRD2, BRF1, BRMS1, BRPF1, BSDC1, BTBD19, BTBD3, BTF3, BTN3A1, BTN3A2, BTN3A3, BTNL9, BUD23, C14orf93, C19orf33, C1D, C1QTNF12, C1R, C1orf159, C1orf174, C1orf35, C21orf58, C2CD2L, C6orf136, C8G, C8orf33, C8orf58, C9orf72, CACNA2D2, CACNA2D3, CACNB3, CACNB4, CACTIN, CAD, CALB1, CALCOCO1, CALM3, CAMK1, CAMK2B, CAMKK1, CAMKV, CAPG, CAPN1, CAPN10, CAPN12, CAPN2, CAPRIN2, CARD19, CARD8, CARD9, CARM1, CARMIL2, CARMIL3, CARS1, CARS2, CASC3, CASKIN2, CASP2, CBARP, CBLB, CC2D1A, CC2D1B, CCAR2, CCDC125, CCDC136, CCDC14, CCDC150, CCDC157, CCDC159, CCDC17, CCDC180, CCDC183, CCDC24, CCDC28B, CCDC57, CCDC78, CCDC88A, CCDC88B, CCDC90B, CCDC9B, CCHCR1, CCNB2, CCNDBP1, CCNK, CCNL2, CCS, CCT8, CD151, CD164L2, CD19, CD276, CD37, CD46, CD55, CD72, CD74, CD79A, CD82, CD9, CDC23, CDC37, CDC40, CDC42SE1, CDC45, CDCA2, CDCA3, CDCA5, CDCA7, CDIN1, CDIPT, CDK10, CDK11A, CDK16, CDK18, CDK2, CDK20, CDK4, CDK5RAP3, CELF2, CELF3, CELSR2, CELSR3, CENATAC, CENPT, CENPV, CENPX, CEP128, CEP131, CEP170, CEP192, CEP350, CEP83, CEP95, CERS2, CERS4, CERT1, CETN2, CFAP119, CFAP157, CFAP20, CFAP298, CFAP410, CFAP69, CFAP70, CFB, CFP, CHCHD5, CHCHD7, CHD1L, CHD2, CHD4, CHD6, CHD8, CHID1, CHKB, CHMP2A, CHRD, CHRNA7, CHRNB1, CHTF18, CHTOP, CIAO1, CIAO3, CIBAR1, CIMAP3, CIRBP, CKB, CLCN2, CLCN3, CLCN7, CLEC16A, CLK1, CLK2, CLK3, CLK4, CLMN, CLN3, CLPP, CLPTM1L, CLTCL1, CLU, CLUH, CMYA5, CNBP, CNKSR1, CNNM3, CNOT3, CNPPD1, CNPY1, CNST, CNTN2, CNTROB, COASY, COCH, COG2, COG4, COL1A1, COL1A2, COL25A1, COL4A1, COL7A1, COL9A2, COL9A3, COLEC12, COMMD3, COMMD4, COMMD7, COMTD1, COP1, COPA, COPG1, COPS3, COPS5, COPS6, COQ10A, COQ6, COQ8A, COQ8B, CORO1A, CORO6, COX4I1, CPAMD8, CPLANE1, CPNE1, CPNE2, CPNE3, CPSF1, CPSF7, CPT1B, CRACR2B, CRB3, CREB3, CREB3L4, CREBRF, CREBZF, CRELD1, CRIP2, CRKL, CROCC, CRTC2, CSAG1, CSF3R, CSK, CSNK1D, CSNK1G2, CSNK2A1, CSRP1, CSTPP1, CTC1, CTCF, CTCFL, CTDNEP1, CTNNB1, CTPS1, CTSA, CTSF, CTSW, CTU2, CUEDC1, CUL3, CUL9, CUTA, CWC15, CXCL2, CXCL3, CXorf38, CYB5A, CYB5D1, CYB5R1, CYBA, CYP1A1, CYP27B1, CYP4V2, CYTH2, DACH2, DALRD3, DAP3, DAPK1, DARS2, DAXX, DAZAP2, DBF4B, DBN1, DBNL, DCAF11, DCAF13, DCAF15, DCTN1, DCTN2, DCXR, DDAH2, DDB2, DDIT3, DDR1, DDX11, DDX18, DDX19A, DDX23, DDX24, DDX27, DDX39A, DDX39B, DDX3X, DDX3Y, DDX41, DDX46, DDX47, DDX5, DDX51, DDX52, DDX55, DDX56, DECR2, DEDD, DEF8, DENND1C, DENND2B, DENND4B, DENND4C, DENND5A, DENND6B, DEPDC1, DERL2, DERL3, DET1, DFFB, DGAT1, DGCR2, DGCR8, DGKA, DGKZ, DHPS, DHRS1, DHRS12, DHRS2, DHRS4L2, DHX37, DHX38, DHX57, DHX8, DHX9, DIABLO, DKC1, DLG1, DLG3, DLG4, DMAC2, DMAP1, DMKN, DMPK, DMTN, DNAH1, DNAH10, DNAH11, DNAJA3, DNAJB12, DNAJB2, DNAJC11, DNAJC2, DNAJC4, DNASE1, DNHD1, DNM1, DNMT1, DOCK6, DOCK8, DOCK9, DPAGT1, DPEP1, DPF1, DPF2, DPH1, DPH7, DPM2, DPP3, DPP7, DPP9, DPY19L3, DRAP1, DRC12, DRC3, DRC4, DRG2, DSN1, DTX3, DUS1L, DUS3L, DUSP28, DUT, DVL1, DVL2, DVL3, DXO, DYNC1H1, DYNC1I2, DYNC1LI1, DYNC2H1, DYNLL1, DYRK1B, DZIP3, E2F4, E4F1, EBF4, ECEL1, ECH1, ECHDC2, ECI2, ECM1, ECSIT, EDC4, EDRF1, EED, EEF1A1, EEF1D, EEF2KMT, EEIG1, EFCAB12, EFCAB7, EFEMP2, EFHC1, EFNA1, EFTUD2, EGFL8, EGLN2, EHMT1, EHMT2, EIF1, EIF2A, EIF2B4, EIF2B5, EIF3B, EIF3C, EIF3D, EIF3M, EIF4A1, EIF4A2, EIF4G1, EIF4G2, EIF5, EIF5A, EIF6, ELAC2, ELF3, ELMO2, ELMOD3, ELOB, ELOVL1, ELP5, EMD, EME1, EME2, EMG1, EML2, EML3, EML6, ENDOV, ENO2, ENOSF1, ENPP2, ENTPD8, ENTREP1, EOGT, EPB41L2, EPB41L3, EPC1, EPCAM, EPHB6, EPN2, EPS8, EPS8L1, EPS8L2, EPSTI1, ERBB2, ERBB3, ERCC2, ERCC3, ERLIN1, ESPL1, ESPN, ESRP2, ESYT1, ETHE1, ETV1, ETV4, EWSR1, EXOC3, EXOC7, EXOSC10, EXOSC2, EXOSC8, EXOSC9, EYA1, EZH2, F11R, F12, FAAH, FADS3, FAF2, FAHD2A, FAHD2B, FAM131B, FAM133B, FAM135A, FAM219B, FAM234B, FAM241B, FAM3A, FAM50A, FAM76B, FANCA, FANCI, FARSA, FASTK, FASTKD3, FASTKD4, FBF1, FBL, FBRSL1, FBXL15, FBXL6, FBXL8, FBXO27, FBXO7, FBXO8, FBXO9, FBXW12, FBXW5, FCER2, FCGRT, FCHSD1, FCSK, FDX2, FDXR, FES, FGD3, FGFR1, FHIP2B, FIBP, FKBP2, FLAD1, FLII, FLNA, FLNB, FLOT1, FLT4, FMNL1, FMO5, FN1, FNBP1L, FNDC4, FOXP1, FOXP3, FRMD5, FSAF1, FSCN2, FSTL3, FTH1, FTSJ1, FTSJ3, FUS, FXR1, FXYD1, FXYD3, FXYD5, FZD6, FZR1, G6PC3, GABARAPL1, GABRD, GADD45B, GAK, GALE, GALK1, GALT, GAPDH, GARRE1, GATD3, GBA1, GBA2, GCA, GCDH, GCH1, GDI2, GDPD2, GDPD3, GET1, GET4, GFUS, GGA2, GGA3, GGH, GGNBP2, GGT1, GIGYF1, GINS4, GIT1, GLB1L3, GLG1, GLI2, GLS2, GLYCTK, GLYR1, GMFG, GMIP, GMPPA, GMPPB, GMPR2, GNAS, GNB2, GNB3, GNL3, GNPTG, GOLGA2, GON4L, GORASP1, GPAA1, GPAT3, GPAT4, GPATCH2L, GPATCH4, GPC1, GPD2, GPS1, GPS2, GRHL1, GRIN2C, GRINA, GRK2, GRM2, GRN, GRSF1, GSAP, GSDMB, GSDMD, GSS, GSTK1, GSTP1, GSTZ1, GTF2F1, GTF2H2, GTF2H2C, GTF2H4, GTF3C1, GTF3C2, GTPBP2, GTPBP3, GTPBP4, GUCY1A1, GUK1, H2AZ1, H3-3B, HAAO, HACL2, HADH, HADHA, HAGHL, HARS1, HARS2, HAT1, HAUS3, HAUS5, HAUS7, HAX1, HCFC1R1, HCN3, HDAC1, HDAC10, HDAC3, HDAC6, HDAC7, HDAC8, HDGF, HDLBP, HECTD3, HELLS, HELT, HELZ2, HEMK1, HERC5, HERPUD2, HEXA, HEXD, HGS, HID1, HIP1R, HIRIP3, HK1, HLA-A, HLA-C, HLA-DMA, HLA-DOA, HLA-DOB, HLA-F, HMBS, HMG20B, HMGA1, HMGN1, HMGN2, HMGXB3, HNRNPA1, HNRNPD, HNRNPH1, HNRNPH3, HNRNPL, HNRNPLL, HNRNPM, HNRNPU, HOOK2, HPD, HPS4, HRAS, HSD11B1L, HSD17B2, HSD17B4, HSDL1, HSF1, HSF4, HSH2D, HSP90B1, HSPA9, HSPBP1, HSPE1, HSPG2, HSPH1, HTRA2, HTT, HYOU1, IBTK, ICAM3, IDH3A, IDH3B, IDI1, IFFO1, IFI30, IFI44, IFRD2, IFT122, IFT140, IFT172, IFT22, IFT27, IFT43, IFT88, IGF2R, IGSF9, IKBKB, IL11RA, IL12A, IL17RB, IL17RC, IL1B, IL2RG, IL32, ILF2, ILF3, ILK, ILKAP, IMP4, IMPDH2, ING4, INO80E, INPP5J, INPPL1, INTS11, INTS3, INTS6, INTS6L, INTS8, INVS, IPO4, IQCC, IQCK, IQGAP3, IRAG2, IRAK1, IRF3, IRF7, IRF9, ISCU, ISYNA1, ITFG2, ITGA10, ITGA2B, ITGA3, ITGA5, ITGA7, ITGB1BP1, ITGB4, ITIH4, ITPRID2, ITSN1, ITSN2, IZUMO4, JAG1, JAML, JMJD7-PLA2G4B, JMJD8, JTB, KANK1, KANSL2, KAT6B, KAT8, KATNB1, KAZN, KCNAB3, KCNH2, KCNK7, KCNN4, KCP, KCTD19, KDM2B, KDM3A, KDM3B, KDM5B, KDM5C, KHDC4, KIAA1217, KIAA1671, KIF12, KIF1A, KIF22, KIFC2, KIZ, KLC2, KLF4, KLF6, KLF8, KLHDC2, KLHDC4, KLHDC9, KLHL21, KLHL35, KLK1, KLK11, KLK4, KMT2D, KMT5C, KPNA5, KRI1, KRIT1, KRT18, KRT8, KRTCAP2, KTN1, L3MBTL1, L3MBTL2, LAIR1, LAMA1, LAMA4, LAMB2, LAMP1, LARGE2, LARP1B, LARP4B, LAT, LDAH, LDHD, LDLRAP1, LEMD2, LEMD3, LFNG, LGALS9, LIG3, LILRB2, LIMD2, LIME1, LIMS2, LIN37, LLGL1, LLGL2, LMBR1L, LMF2, LMLN, LMNA, LMNTD2, LMO2, LOC102724594, LONP1, LPCAT3, LPCAT4, LRCH4, LRP1, LRRC41, LRRC46, LRRC57, LRTOMT, LSM7, LSR, LSS, LST1, LTA4H, LTBR, LTC4S, LTK, LUC7L, LY6G6D, LYPD3, LYPLA2, LZTFL1, LZTR1, LZTS3, MACF1, MAD2L2, MAEA, MAF1, MAGEA10, MAGED1, MAGED2, MAGED4B, MAGIX, MAGOHB, MAMDC4, MAN2A2, MAN2B1, MAN2C1, MANBA, MANSC1, MAP2K2, MAP2K7, MAP3K1, MAP3K12, MAP3K14, MAP3K6, MAP3K7, MAP4K1, MAP4K2, MAP7D1, MAPK10, MAPK12, MAPK15, MAPK7, MAPK8IP3, MAPKBP1, MARF1, MAST2, MAT2A, MAT2B, MATR3, MAU2, MBD1, MBD6, MCM10, MCM3AP, MCM7, MCM9, MCOLN1, MCRIP2, MCRS1, MDGA1, MDK, MECR, MED1, MED12, MED13L, MED15, MED16, MED17, MED22, MED23, MED25, MED8, MEGF6, MEN1, MEOX1, METTL17, METTL23, METTL25B, METTL2B, METTL3, METTL4, METTL5, MFAP2, MFAP4, MFF, MFN1, MFSD2A, MFSD8, MGAT4B, MIB2, MICAL1, MICALL2, MICU2, MIF4GD, MIIP, MINK1, MITD1, MKNK2, MKRN1, MLF2, MLST8, MLX, MLXIP, MLXIPL, MMAB, MMP11, MMP23B, MMS19, MMS22L, MOB2, MOCS2, MOGS, MOK, MORF4L1, MOSPD3, MOV10, MPDU1, MPDZ, MPP2, MPPE1, MPV17, MRNIP, MROH1, MROH6, MRPL2, MRPL20, MRPL28, MRPL4, MRPL52, MRPS18A, MRPS22, MRPS24, MSH5, MSL1, MSL3, MSRB1, MST1, MSTO1, MT1X, MT2A, MTA1, MTA2, MTCH1, MTF2, MTG1, MTHFD1, MTHFR, MTMR11, MTO1, MTUS1, MTX1, MUS81, MUTYH, MVD, MXD3, MXRA8, MYBBP1A, MYD88, MYEOV, MYL6, MYL6B, MYO15A, MYO15B, MYO18A, MYO1F, MYO1G, MYO7A, MYO9B, MYRF, MZF1, NAA10, NAA25, NAA40, NAALAD2, NABP2, NACA, NADSYN1, NAGA, NAGK, NAGPA, NAGS, NAPA, NAPEPLD, NAPRT, NARF, NARS1, NAT9, NBEAL2, NBPF12, NBPF14, NBPF26, NBPF9, NCAPD2, NCAPG2, NCAPH2, NCF1, NCF4, NCK1, NCKIPSD, NCLN, NCOR2, NDEL1, NDRG2, NDRG4, NDUFA10, NDUFAF7, NDUFB10, NDUFS2, NDUFS3, NDUFS7, NDUFV1, NECAB3, NECAP1, NECAP2, NEDD1, NEIL1, NEIL2, NEK9, NELFCD, NELFE, NELL2, NEMF, NEU1, NEURL4, NF1, NF2, NFATC4, NFE2L1, NFKB2, NFKBIA, NFKBIZ, NGDN, NICN1, NID2, NIP7, NISCH, NIT1, NIT2, NKG7, NKIRAS2, NKTR, NLK, NLRC5, NME3, NME4, NMRAL1, NMRK1, NOC3L, NOL11, NOL6, NOL8, NOMO1, NONO, NOP16, NOP2, NOP53, NOP56, NOSIP, NOTCH4, NOTUM, NPAS2, NPC1, NPEPL1, NPEPPS, NPHP1, NPHP3, NPHP4, NPIPA1, NPIPB4, NPR2, NPRL2, NR1H2, NR1H3, NR2C1, NR2C2, NR2C2AP, NR3C1, NRBP2, NSD1, NSG1, NSMAF, NSMCE1, NSMF, NSUN5, NT5C, NT5C3B, NT5DC2, NTRK1, NUBP2, NUCB1, NUCLEOLIN, NUDT17, NUDT22, NUDT5, NUDT8, NUMA1, NUP160, NUP35, NUP54, NUP62, NUP85, NUP88, NXF1, OAZ1, OBSL1, OCEL1, OCIAD2, OGFOD2, OGG1, OGT, OLFML3, ORC2, ORMDL1, OS9, OSBPL2, OSGEP, OSGEPL1, OST4, OTUB1, OTUD5, OVGP1, OXA1L, OXSM, P2RX2, P2RX4, P3H1, P3H3, P4HA2, P4HTM, PA2G4, PABIR3, PABPC1, PABPC4, PACS2, PADI2, PAF1, PAN2, PAQR6, PARN, PARP1, PARP9, PAX6, PAXX, PBXIP1, PCBP2, PCBP4, PCCB, PCK2, PCNX2, PCSK4, PCSK7, PCYT1A, PCYT1B, PCYT2, PDCD2L, PDCD6, PDE1B, PDE4DIP, PDGFC, PDHB, PDIA2, PDLIM4, PDPR, PDXDC1, PDZD11, PDZD7, PELP1, PEX1, PFAS, PFDN5, PFKL, PFKM, PGAP1, PGAP2, PGAP3, PGGHG, PHAF1, PHB2, PHF1, PHF12, PHF19, PHF7, PHGDH, PHIP, PHKG2, PHLDB1, PHPT1, PHYHD1, PI4KA, PIANP, PIAS3, PICK1, PIDD1, PIEZO1, PIGA, PIGO, PIGQ, PIGS, PIGT, PIH1D1, PIK3R5, PILRB, PIN1, PINK1, PIP4K2C, PIP4P1, PIP5KL1, PISD, PITPNM1, PITRM1, PKD1, PKD2, PKN1, PLA2G4B, PLCB2, PLCD1, PLCD4, PLD2, PLD3, PLEKHA1, PLEKHA7, PLEKHG3, PLEKHG4, PLEKHG5, PLEKHH2, PLEKHJ1, PLEKHM2, PLK3, PLOD3, PLPBP, PLPP5, PLPPR3, PLSCR1, PLSCR3, PLXDC1, PLXNB1, PLXNB2, PMFBP1, PML, PMM1, PMPCA, PNCK, PNISR, PNKP, PNP, PNPLA2, PNPLA6, PNPLA7, PNPO, PNPT1, PODXL, POFUT2, POGLUT2, POGZ, POLD1, POLE3, POLG, POLK, POLL, POLM, POLR1C, POLR2E, POLR2I, POLR3C, POLR3GL, POLRMT, POMGNT1, POMT1, POMT2, POP5, POR, PORCN, PPFIA4, PPIA, PPIE, PPIL2, PPM1M, PPME1, PPOX, PPP1CA, PPP1R12C, PPP1R16A, PPP1R35, PPP1R7, PPP1R8, PPP2CB, PPP2R1B, PPP2R2A, PPP2R2D, PPP2R3B, PPP4C, PPP5C, PPT1, PQBP1, PRAM1, PRAME, PRC1, PRDM5, PREB, PREX1, PRG2, PRICKLE3, PRICKLE4, PRIM1, PRKAG1, PRKAG2, PRKCSH, PRMT2, PRMT5, PRODH, PROSER3, PRP4K, PRPF31, PRPF38B, PRPF39, PRPF40B, PRR11, PRR14, PRR29, PRR5, PRRC2A, PRRG2, PRX, PSD4, PSMA1, PSMA4, PSMB10, PSMB4, PSMC1, PSMC3IP, PSMC4, PSMC5, PSMD10, PSMD11, PSMD12, PSMD13, PSMD2, PSMD4, PSMD8, PSME1, PSME2, PSRC1, PTBP1, PTCD3, PTCH1, PTDSS2, PTGES2, PTGR2, PTK7, PTMA, PTP4A3, PTPN18, PTPN6, PTPRF, PTPRM, PTPRS, PTTG1, PWP2, PWWP3A, PXDN, PYCR1, PYCR2, QKI, QRICH1, QTRT1, R3HCC1, RAB11FIP1, RAB15, RAB24, RAB26, RAB34, RAB3IP, RAB4B, RABGGTA, RABGGTB, RABL6, RACK1, RAD17, RAD23A, RAD50, RAD51D, RAD52, RAD54L2, RAD9A, RALGAPA1, RALGDS, RAN, RANBP1, RANBP3, RANGRF, RAP1GAP, RAPGEF3, RASAL1, RASGRP2, RASL10A, RASSF4, RASSF7, RAVER1, RBBP7, RBCK1, RBM25, RBM3, RBM33, RBM39, RBM41, RBM45, RBM5, RBM6, RBM8A, RBMX, RC3H2, RCCD1, RCHY1, REC8, RELA, RELB, RELL2, RELT, RENBP, REPS1, RETREG2, REV1, REX1BD, REXO2, RFNG, RGL2, RGP1, RGS12, RGS2, RGS4, RHBDF1, RHBDF2, RHBG, RHOC, RHOT2, RHPN1, RIN3, RIOK1, RIOK3, RIPOR1, RLIG1, RMC1, RMND5B, RMP64, RNASEH2A, RNASEH2B, RNASEH2C, RNASEK, RND1, RNF10, RNF103, RNF123, RNF126, RNF167, RNF181, RNF185, RNF207, RNF214, RNF215, RNF220, RNF25, RNF40, RNF44, RNH1, RNPC3, RNPEPL1, ROBO3, ROMO1, RPAIN, RPAP1, RPGR, RPL10, RPL10A, RPL11, RPL12, RPL13, RPL13A, RPL14, RPL15, RPL17, RPL18, RPL18A, RPL19, RPL23, RPL27, RPL28, RPL3, RPL30, RPL31, RPL37A, RPL38, RPL4, RPL7A, RPL8, RPL9, RPLP0, RPLP1, RPP21, RPP30, RPRD1A, RPS10, RPS11, RPS13, RPS15, RPS15A, RPS16, RPS17, RPS18, RPS2, RPS20, RPS23, RPS24, RPS26, RPS27, RPS27A, RPS27L, RPS28, RPS3, RPS4X, RPS6KB1, RPS6KB2, RPS6KL1, RPS7, RPS9, RPSA, RRAS, RREB1, RRM2, RRP12, RRP8, RSKR, RSRC2, RSRP1, RTF2, RTTN, RUFY1, RUNDC3A, RUSC1, RUVBL2, RWDD2B, S100A13, SAFB, SALL3, SAMD4A, SAMD8, SAMHD1, SAP30BP, SARM1, SART1, SASS6, SAT2, SBF1, SBNO2, SCAMP2, SCARB1, SCARB2, SCARF1, SCART1, SCHIP1, SCLY, SCN1B, SCNN1D, SCRIB, SCRN2, SCYL1, SDC3, SDK1, SEC13, SEC14L1, SEC14L2, SEC23A, SEC24C, SEC31B, SELENBP1, SELENOM, SELENOP, SELENOS, SEMA3B, SEMA4B, SERAC1, SERHL2, SETD4, SETD5, SETD6, SETDB1, SETMAR, SF1, SF3A2, SF3B1, SFI1, SFT2D1, SGCE, SGK1, SGSM2, SGSM3, SH2D3A, SH3BP2, SHFL, SHISA5, SHKBP1, SHMT2, SHPRH, SIDT2, SIGMAR1, SIPA1L1, SIRT2, SIRT6, SIRT7, SKIC2, SKIC3, SLAIN2, SLC10A3, SLC12A4, SLC17A9, SLC20A1, SLC22A23, SLC22A5, SLC25A1, SLC25A11, SLC25A3, SLC25A30, SLC25A37, SLC25A39, SLC25A45, SLC26A6, SLC27A1, SLC29A1, SLC2A11, SLC2A4RG, SLC2A6, SLC33A1, SLC33A2, SLC35A1, SLC35A5, SLC35B1, SLC35H1, SLC37A4, SLC38A7, SLC38A9, SLC39A9, SLC3A2, SLC41A3, SLC44A2, SLC47A1, SLC48A1, SLC4A11, SLC4A2, SLC52A2, SLC5A6, SLC66A1, SLC6A8, SLC6A9, SLC75A1, SLC7A6, SLC7A6OS, SLC9A5, SLC9A6, SLCO1A2, SLU7, SLX4, SMAD3, SMARCA1, SMARCB1, SMARCC2, SMARCD3, SMARCE1, SMC4, SMIM15, SMIM43, SMOX, SMPD4, SMTN, SMYD2, SNAP23, SNCB, SNRNP25, SNRNP48, SNRPA1, SNRPE, SNX15, SNX16, SNX17, SNX22, SNX27, SNX32, SOCS2, SOD2, SORBS3, SP140L, SPACA6, SPAG4, SPAG5, SPAG7, SPAG8, SPATA20, SPATA7, SPECC1L, SPEF1, SPEF2, SPEG, SPG7, SPHK1, SPIN3, SPINT2, SPMIP5, SPOCD1, SPRYD3, SPSB3, SPTAN1, SRA1, SREK1, SRP14, SRRM1, SRRM2, SRSF1, SRSF4, SRSF5, SRSF7, SSB, SSBP4, SSH3, SSR4, SSRP1, SSX2IP, ST3GAL1, ST3GAL5, STAR, STARD3, STARD3NL, STARD5, STARD9, STAT2, STAT5B, STAT6, STEAP2, STIL, STING1, STK11, STK16, STK31, STK40, STMN1, STOML2, STRADA, STRIP1, STRN4, STUB1, STX10, STX16, STX18, STX4, STXBP2, SUGP2, SULF2, SUN1, SUN2, SUOX, SUPT6H, SUPT7L, SYMPK, SYNE1, SYNE2, SYNE3, SYTL1, SYTL3, SYVN1, SZT2, TAB3, TACO1, TAF15, TAF1C, TAF1D, TAF6, TAMM41, TANC1, TAP1, TARDBP, TASOR2, TATDN1, TBC1D10A, TBC1D20, TBC1D25, TBCA, TBCE, TBK1, TBL3, TCAIM, TCEA2, TCEAL4, TCF3, TCF4, TCF7, TCIRG1, TCOF1, TDG, TDRKH, TECR, TECTA, TEDC2, TEFM, TEKT2, TEKT3, TEPSIN, TERF2, TFAP2A, TFAP4, TFPI, TFR2, TGFB1I1, TGFBI, THADA, THAP7, THEMIS2, THOC1, THOC6, THOP1, THRAP3, TIAL1, TIMCC, TIMELESS, TIMM10B, TIMM17B, TIMM21, TINF2, TJAP1, TJP2, TKFC, TKT, TLE2, TLN2, TM4SF1, TM7SF2, TMC6, TMC8, TMED9, TMEM107, TMEM116, TMEM120A, TMEM132A, TMEM138, TMEM141, TMEM147, TMEM150A, TMEM161A, TMEM161B, TMEM168, TMEM175, TMEM185A, TMEM191B, TMEM191C, TMEM205, TMEM208, TMEM214, TMEM218, TMEM222, TMEM234, TMEM25, TMEM250, TMEM259, TMEM33, TMEM41B, TMEM52, TMEM59L, TMEM79, TMEM80, TMEM8B, TMEM91, TMEM94, TMEM98, TMSB4X, TMTC4, TMUB2, TMX2, TNFAIP2, TNFRSF10B, TNFRSF14, TNFRSF25, TNFRSF4, TNRC6A, TNS1, TNS2, TNS3, TOGARAM2, TONSL, TOP3B, TOX4, TP53, TPCN1, TPM1, TPM2, TPM3, TPP1, TPP2, TPPP3, TPR, TPT1, TRA2A, TRABD, TRAF4, TRAPPC11, TRAPPC13, TRAPPC2L, TRAPPC4, TRAPPC6B, TRIM16, TRIM27, TRIM28, TRIM33, TRIM41, TRIM6, TRIM66, TRIM69, TRIP10, TRIP6, TRMT1, TRMT112, TRMT13, TRMT2B, TRMT6, TRMU, TRNAU1AP, TRO, TROAP, TRPM4, TRPM7, TRPT1, TRPV1, TSC1, TSC2, TSEN2, TSEN54, TSLIG2, TSLIG3C, TSNAXIP1, TSPAN17, TSPAN31, TSPAN32, TSPAN4, TSPYL2, TSTD1, TTC12, TTC14, TTC19, TTC23, TTC3, TTC31, TTC5, TTC8, TTLL3, TUBA1A, TUBA1B, TUBA4A, TUBB6, TUBGCP4, TUBGCP6, TXNRD2, TYMP, TYROBP, U2AF1, U2AF1L4, UAP1L1, UBA5, UBA52, UBE2D3, UBE2Q1, UBE2T, UBE2V1, UBE3A, UBL5, UBQLN1, UBR1, UBXN1, UBXN11, UBXN4, UBXN6, UCHL1, UCK1, UCKL1, UFD1, UGP2, UHMK1, ULK2, ULK3, UNC119, UNC45A, UNC50, UNC93B1, UPF1, UQCRC1, UQCRQ, URM1, UROD, USE1, USF2, USP11, USP14, USP15, USP16, USP2, USP20, USP21, USP34, USP39, USP42, USP5, VAMP1, VARS1, VARS2, VASH2, VCP, VDAC2, VILL, VIM, VMA12, VPS11, VPS13B, VPS13D, VPS16, VPS26C, VPS28, VPS37A, VPS51, VPS52, VWCE, WAC, WBP1, WDR11, WDR12, WDR13, WDR19, WDR24, WDR45, WDR46, WDR48, WDR55, WDR6, WDR62, WDR70, WDR73, WDR74, WDR81, WDR83, WDR90, WDTC1, WHR1, WRAP53, WWP2, XAB2, XBP1, XPNPEP1, XPO1, XPOT, XRCC1, YBX2, YBX3, YDJC, YIF1A, YIF1B, YIPF3, YJU2B, YWHAB, ZBTB17, ZBTB21, ZBTB35, ZC3H11A, ZC3H14, ZC3H18, ZCCHC18, ZCCHC8, ZDHHC12, ZDHHC13, ZDHHC23, ZDHHC4, ZDHHC5, ZFAND1, ZFAND2B, ZFC3H1, ZFP69B, ZFPL1, ZFYVE19, ZFYVE26, ZGPAT, ZKSCAN1, ZMIZ2, ZMYM2, ZMYM3, ZMYM5, ZMYND15, ZNF10, ZNF12, ZNF160, ZNF181, ZNF226, ZNF232, ZNF248, ZNF266, ZNF276, ZNF3, ZNF317, ZNF333, ZNF34, ZNF383, ZNF419, ZNF438, ZNF446, ZNF517, ZNF577, ZNF593, ZNF598, ZNF649, ZNF653, ZNF655, ZNF692, ZNF7, ZNF711, ZNF76, ZNF789, ZNG1A, ZNHIT6, ZSCAN2, ZSCAN21, ZSCAN25, ZSWIM7, ZSWIM8, ZWINT, ZYX
